Source: Rummagene, which extracts columns of genes from supplementary tables. Genes are given as human symbols even where the study used another organism, and not in the table's order.

Genes (1118): AARS1 AARSD1 ABAT ABI1 ABI2 ABL1 ABR ACAD8 ACAT2 ACOT7 ACTA1 ACTB ACTC1 ACTG1 ACTG2 ACTL6A ACTN2 ACTR2 ACTR3B ACVR1C ACVR2A ACVR2B ADGRB1 AFDN AGAP1 AGO1 AGO2 AGR2 AGXT2 AHCYL2 AHSA1 AHSG AKAP13 AKAP6 AKAP9 AKT1 AKTIP ALB ALDH1A2 ALDH1B1 ALDH2 ALDH3A2 ALDH5A1 ALDH6A1 ALDH7A1 ALDOB ALDOC ALK ALPP AMOTL2 ANK3 ANKRD28 ANKRD44 ANKS1A ANKS1B ANXA2 AP2M1 APBB1 APBB1IP APC APP APPL1 ARHGAP11A ARHGAP19 ARHGAP22 ARHGAP25 ARHGAP29 ARHGAP31 ARHGAP32 ARHGAP9 ARID1A ARID1B ARID4A ARIH1 ARK2N ARRB1 ARRB2 ASAP1 ASPDH ASPH ASPM ATF2 ATIC ATN1 ATP2B1 ATP2B2 ATP2B4 ATXN1 ATXN3 B2M BAAT BABAM2 BACH1 BAG3 BARD1 BCL11A BCL2 BCL2L1 BCL6 BCL7A BCL7C BECN1 BHLHE40 BIN1 BIRC6 BLM BMAL1 BMI1 BMP2K BMPR1A BMPR2 BRAF BRCA1 BTRC CACHD1 CACNA1A CACNA1C CACNA2D1 CACNA2D4 CADM2 CALM3 CALU CAMK2A CAMK2B CAMK2D CAMK4 CAMKK2 CAMKV CAND1 CANX CAP2 CAPN2 CAPZA1 CAPZA2 CARM1 CASP3 CASP8 CASQ2 CAV1 CAVIN1 CBL CBX1 CBX5 CBX8 CCAR2 CCDC180 CCDC8 CCNA2 CCNB1 CCNDBP1 CCNE1 CCT2 CCT3 CCT5 CCT6A CCT8 CD2AP CD4 CD53 CDC14A CDC34 CDC37 CDC42 CDH1 CDH10 CDH12 CDH2 CDH20 CDH24 CDH3 CDH4 CDK1 CDK11B CDK13 CDK14 CDK2 CDK20 CDK2AP1 CDK4 CDK5 CDK8 CDKN1A CDKN2A CEBPA CENPE CEP55 CEP76 CFTR CHD3 CHD4 CHEK1 CHEK2 CHN2 CHUK CLK4 CLU CNBD1 CNTN1 CNTN2 CNTNAP2 COL4A3 COPS2 COPS5 COPS6 CORO1C CREB3 CREBBP CRIP2 CRK CRKL CRMP1 CRY1 CRY2 CRYZL1 CSF1R CSNK1A1 CSNK1A1L CSNK1D CSNK1E CSNK1G1 CSNK1G2 CSNK1G3 CSNK2A1 CSNK2A2 CSNK2B CSPP1 CST3 CSTA CSTB CTBP1 CTBP2 CTH CTIF CTNNA1 CTNNAL1 CTNNB1 CTNND2 CTSB CTTN CTTNBP2 CTTNBP2NL CUL1 CUL2 CUL3 CUL5 CUL7 CUL9 CYP2C9 DAZAP2 DCAF7 DCC DCN DDR2 DDX19A DDX19B DDX47 DDX6 DGKA DGKZ DHX15 DHX33 DHX37 DHX40 DICER1 DIMT1 DKK1 DLG1 DLG2 DLG4 DLGAP1 DLK1 DMPK DMTN DNAJB1 DNAJB11 DNM1 DNM1L DOCK2 DOCK7 DOCK8 DOK2 DOK5 DPF1 DPF2 DPYD DPYSL2 DPYSL3 DPYSL4 DPYSL5 DSC1 DSC2 DSC3 DSG1 DST DTNA DTNB DVL2 DVL3 DYNLL1 DYRK1A DYRK1B DYSF DZIP3 E2F4 ECT2 EDC4 EED EEF1A1 EEF1D EGFR EHMT1 EHMT2 EIF2AK1 EIF3F EIF4A2 EIF4A3 ELK3 ELMO1 ELN ENO2 EP300 EPHA6 EPHB1 EPHB2 EPPIN-WFDC6 EPS8 ERBB2 ERBB3 ERBB4 ERBIN ERG ESR1 ESRRA ESRRB ESRRG ETFA ETFB ETNPPL EVL EXD2 EXOC3 EYS EZH2 EZR FAM117B FAM13A FAM47E FAM47E-STBD1 FANCD2 FBLN1 FBN1 FBN2 FBXO6 FBXO7 FBXW11 FCHSD2 FER FERMT3 FES FH FHDC1 FHL2 FHL3 FKBP3 FKBP5 FKBP6 FKBP8 FKBPL FLII FLNC FMN1 FMNL1 FN1 FNBP1 FNTB FOS FOXA1 FOXK1 FOXO1 FURIN FYB1 FYN G3BP1 GAB1 GABARAP GAK GATA3 GATA4 GATA5 GATAD2A GATAD2B GFAP GFI1B GFM1 GJD4 GLMN GLRX3 GMDS GNAI1 GNAI2 GNAI3 GNAO1 GNAQ GNAS GNAZ GNPAT GOLGA2 GOLGA4 GOPC GPATCH2 GRB2 GRIA1 GRIA2 GRIA4 GRID1 GRID2 GRIK1 GRIK2 GRIK4 GRIK5 GRIN1 GRIN2A GRIN2B GRIN2C GRIN2D GRIN3A GRIN3B GRIP1 GRK5 GSK3B GSN H3-4 HADH HADHA HAUS2 HCK HDAC1 HDAC11 HDAC2 HDAC3 HDAC4 HDAC5 HDAC9 HECW2 HELLS HEMGN HIBCH HINT1 HMMR HNRNPC HNRNPU HSD17B3 HSP90AA1 HSP90AB1 HSP90B1 HSPA13 HSPA1B HSPA1L HSPA2 HSPA4 HSPA5 HSPA6 HSPA8 HSPA9 HSPD1 HSPE1 HSPH1 HTT IFIT1 IGF1R IGF2BP3 IKBKB IKBKE IKZF1 IKZF2 IKZF3 IL4R INF2 INO80 INPP5D INSR IPO11 IQCE IQGAP2 IRAK2 IRAK3 IRS1 ISG15 ITCH ITGA4 ITGB3 ITK ITPR1 JAK3 JARID2 JMJD6 JOSD2 JUN JUP KALRN KAT2A KAT2B KAT5 KCNN2 KCNN3 KCNN4 KDM1A KDM5B KEAP1 KHDRBS1 KHDRBS2 KIAA1549 KIFC3 KIT KLHDC3 KRT14 KRT15 KRT16 KRT2 KRT31 KRT40 KRT5 KRT6A KRT6C KRT72 KRT73 KRT74 KRT77 KRT8 KSR2 LAT LATS1 LATS2 LCK LCP2 LDHA LDHB LDLR LEF1 LGALS3 LGALS8 LGR4 LIMD1 LIME1 LIMS1 LIN37 LIN52 LIN9 LINGO1 LMO3 LNX1 LRIF1 LRIG1 LRP1 LRP2 LRP6 LRP8 LRRC4B LRRC7 LRRK2 LSM8 LTBR LYN LZTS2 MAD2L2 MAGI1 MAGI2 MAP2K7 MAPK1 MAPK10 MAPK3 MAPK6 MAPK8 MAPK9 MAPKAPK3 MAPKAPK5 MBD2 MBD3 MBD3L1 MBP MCL1 MDFI MDH2 MDM2 MED15 MED25 MEF2C MELK MEPCE MET MIB1 MIB2 MICALL2 MIER2 MIPEP MKNK1 MKNK2 MLF1 MLF2 MLH1 MLH3 MLKL MME MMP9 MMS19 MOB4 MRPL28 MRPL3 MRPL4 MRPL47 MRPL58 MSH2 MSH3 MSH4 MSH6 MSRA MSRB3 MTA1 MTA2 MTA3 MTUS1 MTUS2 MUSK MYB MYBL2 MYC MYLK MYO10 MYO1E MYO5B MYO5C NAA15 NACA NAV2 NCF4 NCK1 NCK2 NCOA1 NCOR1 NCOR2 NEB NEDD4 NEDD4L NEDD8 NEK2 NELFB NFKB1 NGEF NID1 NIN NLGN1 NLRP1 NLRP10 NLRP11 NLRP13 NLRP14 NLRP2 NLRP3 NLRP4 NLRP5 NLRP7 NLRP8 NLRP9 NLRX1 NME1-NME2 NMT1 NOP2 NOP58 NOTCH1 NR0B2 NR1D1 NR1D2 NR1H2 NR1H3 NR1I2 NR2C1 NR2C2 NR2E1 NR3C2 NR4A2 NR6A1 NRDC NRP1 NRXN1 NRXN3 NSF NSFL1C NSUN4 NTAQ1 NTM NUDCD3 NUSAP1 OBSL1 OPCML OPTN OSBP OSBPL1A PACSIN2 PAFAH1B2 PAK2 PALM2AKAP2 PAN2 PARVA PASK PATJ PBK PCGF3 PCNA PDE10A PDE11A PDE2A PDE4DIP PDE5A PDE6C PDE7A PDE9A PDGFRA PDGFRB PDIA4 PDLIM5 PDPK1 PDZD2 PEX19 PFDN5 PGAM5 PICK1 PIK3C3 PIK3R1 PIK3R2 PIM3 PIN1 PINK1 PIP5K1A PIWIL1 PKM PLA2G2A PLCG1 PLCXD3 PML PMS1 PMS2 POGZ POLR3A POT1 PPFIA1 PPFIA2 PPFIA3 PPME1 PPP1CA PPP1CB PPP1CC PPP1R12A PPP1R13B PPP2CA PPP2CB PPP2R1A PPP2R2A PPP2R2D PPP2R5A PPP2R5D PPP3CC PPP3R2 PPP5C PRAME PRKACA PRKACB PRKAR2B PRKCA PRKCB PRKD1 PRKG1 PRKN PRMT5 PRP4K PRPF40A PSEN1 PSMA3 PSMD14 PSMD2 PSME4 PTGES3 PTK2 PTMA PTOV1 PTPN11 PTPN12 PTPN20 PTPRA PTPRB PTPRC PTPRD PTPRF PTPRG PTPRH PTPRJ PTPRO PUF60 PYGL QTRT2 RAB11A RAB31 RAB5C RAB6B RAC1 RAC2 RAC3 RACGAP1 RACK1 RAD21 RAD51 RAF1 RALBP1 RAN RANGAP1 RAPGEF2 RAPGEF4 RAPGEF5 RAPGEFL1 RARA RARB RARG RASA1 RBBP4 RBFOX1 RBM39 RBPJ RBX1 RCN2 RECK REL RELA RFC4 RHOH RING1 RIPK1 RIPK2 RNF10 RNF111 RNF138 RNF144B RNF166 RNF2 RNF217 ROBO2 ROCK2 ROR1 RPA1 RPA2 RPA3 RPAP3 RPE RPL12 RPL14 RPL23A RPL3 RPL9 RPS2 RPS23 RPS6 RPSA RPTOR RRAS2 RRM2 RRM2B RSRC2 RUNX1 RUNX1T1 RUVBL1 RUVBL2 RXRA RXRB RXRG RYR1 SACK1B SACK1H SAMD11 SAP130 SCIN SDC2 SDCBP SDK1 SELENBP1 SEPTIN10 SERPINA1 SERPINB12 SERPINF1 SETD2 SETDB1 SFN SGCB SGCD SGCG SGCZ SGF29 SGK1 SGTA SH3GL2 SH3GL3 SH3GLB1 SH3RF2 SHC1 SHLD1 SIAH1 SIM2 SIN3A SIRPA SIRT7 SKAP1 SKAP2 SKI SKIL SKP1 SLC4A2 SLIT2 SLMAP SMAD1 SMAD2 SMAD3 SMAD4 SMARCA2 SMARCA4 SMARCA5 SMARCB1 SMARCC1 SMARCC2 SMARCD2 SMARCD3 SMARCE1 SMYD2 SMYD3 SNAP25 SNCA SNRPD2 SNTB1 SNTB2 SOCS1 SOX2 SP1 SPAG5 SPEN SPI1 SPTAN1 SQSTM1 SRC SRF SRPK1 SRPK2 SRSF1 SS18 SS18L1 STARD13 STAT3 STIM1 STK11 STK32B STK38L STMN1 STRADA STRN STRN3 STUB1 STX12 STX1A STX8 STYK1 SUDS3 SUFU SUGT1 SUMO1 SUMO2 SUMO3 SUZ12 SYCE3 SYDE2 SYK SYNCRIP SYT1 SYT11 TAB2 TAGLN TATDN1 TAX1BP1 TBC1D1 TBC1D2 TBCCD1 TBP TCF3 TCF4 TEK TERF1 TERF2 TERF2IP TFIP11 TFRC TGFB1 TGFBR1 THRA THRB TMOD1 TMOD3 TMPRSS13 TMTC1 TNIK TNKS TNKS2 TNS1 TOMM70 TOP1 TOP2A TOP2B TP53 TP53BP1 TP63 TP73 TPM1 TRAF1 TRAF2 TRAF3 TRAF3IP3 TRAF6 TRAP1 TRIB2 TRIM2 TRIM23 TRIM27 TRIM28 TRIM3 TRIM32 TRIM63 TRIM71 TRIP6 TSNAX TTBK1 TTBK2 TTC27 TTC9C TTN TUBB TUFM TXN TYMS UBA52 UBASH3B UBB UBC UBD UBE2B UBE2C UBE2D1 UBE2D2 UBE2D3 UBE2D4 UBE2E1 UBE2E2 UBE2E3 UBE2F UBE2G1 UBE2G2 UBE2I UBE2J2 UBE2L3 UBE2M UBE2N UBE2O UBE2Q1 UBE2QL1 UBE2R2 UBE2U UBE2V1 UBE2V2 UBE2Z UBE3A UBQLN4 UBR1 UCHL5 ULK4 UMODL1 UPF1 UPF2 UTRN VASP VCAM1 VCAN VCP WASF1 WASF2 WASF3 WDR83 WFDC1 WFDC3 WIPF1 WIPF2 WIZ WNK1 WWOX XBP1 XDH XRCC5 XRCC6 XYLT1 YAP1 YWHAB YWHAE YWHAG YWHAH YWHAQ YWHAZ ZBTB16 ZDHHC17 ZER1 ZFYVE9 ZGPAT ZMYND12 ZMYND19 ZNF512B ZNF804A ZNF804B ZWINT
Column: 41380_2022_1909_MOESM11_ESM.xlsx-top5__prioritized_genes-Supplementary_Table_9_Lists_of_the_top_5_prioritized_genes_for_lithium_response_in_BD_from_the_PGBD_VA_study

Genes (937): AANAT ABAT ABCB8 ABCD4 ABR ACAP1 ACOD1 ACOT8 ACP2 ACP5 ACTC1 ACTG2 ACYP2 ADA2 ADAM17 ADAM18 ADAM29 ADAM33 ADAMTS2 ADAP2 ADCY1 ADCYAP1 ADCYAP1R1 ADI1 ADIPOR1 ADPRM AEBP2 AFDN AGPAT3 AGPS AGRN AHSG AK4 AKAP19 AKT1S1 ALDH8A1 ALKBH8 AMDHD2 ANAPC5 ANKMY1 ANKRD13C ANO7 ANPEP ANXA13 ANXA3 ANXA6 AOAH AOX1 AP2A1 APCDD1 APOLD1 ARFGAP2 ARFRP1 ARHGAP11A ARHGAP19 ARHGAP25 ARHGEF10 ARHGEF2 ARID4A ARPP19 ART3 ARVCF ASCL2 ASIC3 ASPDH ATAD5 ATCAY ATF3 ATG9B ATP10A ATP11A ATP12A ATP2B4 ATP6V0C ATP7B ATP9A AZGP1 AZI2 B4GALT4 B4GALT6 BABAM2 BAIAP2L2 BANK1 BCL11B BEND4 BHLHE40 BIN1 BIN3 BIRC6 BMERB1 BMP2K BOC BPIFB2 BRI3BP BRINP2 BRINP3 BTBD3 C13orf42 C14orf93 C15orf40 C19orf67 C1QL3 C1QTNF4 C1orf115 C1orf159 C4orf17 C5 C8orf58 C9orf78 CACNA1B CACNA1H CACNA2D4 CACUL1 CAMK4 CAMKK2 CAMSAP2 CAP2 CAPNS1 CAPSL CAPZA1 CARD10 CARD11 CASC3 CATSPERB CAVIN1 CCAR2 CCDC122 CCDC179 CCDC68 CCDC69 CCDC70 CCDC77 CCDC8 CCDC9B CCL25 CCNY CDC6 CDK13 CDK5 CDKN2B CDYL CELF5 CEMIP CEMP1 CEP126 CERKL CFAP184 CFAP43 CGNL1 CHCHD6 CHD5 CHRM1 CILP2 CKMT2 CLCA4 CLEC16A CLEC4C CLIC5 CLIP2 CLK4 CLNK CLUL1 CLYBL CMC1 CMKLR2 CNOT2 CNTF CNTRL COASY COL13A1 COL4A3 COL5A1 COMMD4 COP1 CORO2B COX7A1 CPED1 CPLANE2 CPLX1 CPPED1 CPQ CRB2 CRIM1 CRMP1 CRTAP CRY2 CSF1R CSTPP1 CTBP2 CTDSPL CTH CTTNBP2 CUL9 CX3CR1 CYB5D2 CYFIP2 CYP3A43 DAB2IP DAPK1 DCP2 DDX19A DDX19B DEFB124 DGKH DGUOK DHX37 DIAPH1 DIMT1 DISP2 DKK1 DKK2 DLG5 DNAH17 DNAH5 DNAJB11 DNAJC10 DNM2 DNTTIP1 DOK5 DOP1B DPH6 DPH7 DPPA3 DPYSL4 DRD2 DSP DUSP28 ECHDC3 EDARADD EEF1B2 EFNA5 EGR3 EHBP1 EHMT1 EIF2D EIF3H ELMOD1 ELN EML1 EML6 ENOSF1 EPHA7 EPHX1 ERICH5 ERLIN2 ERMP1 ESAM EXD3 EYA2 F13A1 F2RL2 FAM107A FAM180B FAM227A FAM47E FAM47E-STBD1 FAM90A1 FASLG FASTK FAT2 FBH1 FBLN1 FBN3 FBXO3 FBXO42 FCRL1 FCRL2 FES FFAR4 FIGN FILIP1 FKBP1A FLT1 FNBP4 FOLH1 FOXC2 FOXK1 FOXL1 FSD1L FURIN FUZ GAK GALNTL5 GATA5 GBP4 GDF2 GDF3 GFM1 GFRA2 GFRA4 GGT6 GHR GIMAP7 GINS4 GJA4 GJC3 GLB1 GLB1L2 GLI3 GLIPR2 GLRX5 GNAO1 GNAS GNB1 GNG12 GNG7 GNPAT GOLGA4 GOLGA7 GOLGA8N GOLPH3 GPR19 GPR32 GRAMD2B GREM2 GRIA4 GRIK3 GRM1 HAPLN4 HAS1 HBS1L HECTD4 HELLS HIBADH HIVEP2 HM13 HNF4A HNRNPC HOMER2 HOXA1 HPN HR HS3ST2 HS3ST3B1 HSD17B1 HSD17B3 HSP90AA1 HSP90AB1 HSPA12A ICA1 IFFO2 IFNL2 IGF1R IGLL5 IKZF1 IL1RAP IL4I1 IL5RA IL7R IMP3 INAVA INF2 INO80D INPP5D INSC INSL3 INSYN2B IPO11 IPO7 ISOC2 ITGBL1 ITK ITPK1 IVL JAK3 JAKMIP3 JAZF1 JOSD2 JPH2 KANSL1L KCNA4 KCND3 KCNG1 KCNJ3 KCNK10 KCNK2 KCNK3 KCNMB4 KCNN2 KCNN4 KCNQ4 KCTD11 KCTD16 KDM5A KHDC4 KIAA0825 KIAA1328 KIAA1549 KIF17 KIF2A KIF3C KIRREL1 KLF17 KLF5 KLHDC3 KLHDC7B KLHL12 KLHL25 KLK1 KLK15 KLRG2 KNTC1 KRT16 KRT17 KRT2 KRT72 KRT73 KRT80 KRTAP5-4 KRTAP5-5 L3MBTL3 LAG3 LAMC1 LAMP5 LCP1 LEFTY1 LEO1 LEPR LGR5 LHCGR LHFPL4 LHFPL7 LIME1 LIMK1 LIMK2 LIPC LIX1 LMNTD1 LOXHD1 LPAR1 LRFN5 LRIG2 LRP4 LRRC3B LRRC41 LRRC4B LRRC7 LRRFIP2 LRRN1 LY86 LYL1 LYPLA1 LYSMD2 MADD MAN2A2 MAN2C1 MAPK4 MAPK8IP1 MAPK9 MBD3L1 MBNL2 MC1R MCFD2 MCTS2 MEA1 MED15 MED25 MEGF6 MEI4 MESP1 MESP2 MFSD1 MFSD6 MGME1 MLF1 MLH1 MLX MME MMP9 MN1 MNAT1 MOK MOV10 MROH5 MRPL15 MRPL37 MRPL41 MRPS24 MTCH2 MTHFSD MTMR7 MTMR9 MTUS1 MUC16 MUC20 MUC4 MYBBP1A MYBPC3 MYCBP2 MYH14 MYH3 MYO1B MYO1D MYO5A MYOF MYRF MYT1 NAA15 NACC1 NANOGNB NAPG NCAN NCF4 NCOA5 NDUFS1 NECTIN1 NEIL1 NEK2 NELFB NEURL1B NFAM1 NLRP13 NLRP14 NLRP3 NLRP4 NOC3L NOTCH2 NR1H3 NR5A2 NRGN NRN1 NRP1 NRP2 NSFL1C NSMAF NSUN2 NSUN7 NUAK1 NUCB2 NYAP2 OR10T2 OR10W1 OR4A16 OR4A47 OR4C45 OR4K14 OR4K15 OR4M1 OR51D1 OR51E1 OR51E2 OR51S1 OR5AC2 OR5B17 OR5B2 OR5B3 OR5H1 OR6S1 OR8J1 OR9G4 OR9Q1 OSBPL1A OSBPL7 OTUD3 OVCH1 OVOL2 OXA1L PALM2AKAP2 PARP4 PARVB PBX1 PCCA PCDHGA1 PCDHGA10 PCDHGA11 PCDHGA12 PCDHGA2 PCDHGA3 PCDHGA4 PCDHGA5 PCDHGA6 PCDHGA7 PCDHGA8 PCDHGA9 PCDHGB1 PCDHGB2 PCDHGB3 PCDHGB4 PCDHGB5 PCDHGB6 PCDHGB7 PCDHGC3 PCDHGC4 PCDHGC5 PCGF3 PCIF1 PCM1 PDCL3 PDE5A PDE6C PDGFRL PDLIM2 PDS5A PDSS2 PDXK PERM1 PHF20 PHF21B PHGR1 PHLDA1 PITX2 PIWIL1 PKD1L1 PKD1L2 PKIG PKP2 PLA2G2E PLA2G5 PLA2G6 PLB1 PLCB4 PLCE1 PLEKHA5 PLEKHN1 PLPBP PLPP4 PLPP7 PMAIP1 PMS1 PNKP PNMA8A PNPLA6 PNPLA7 PNPLA8 POLH POTEA PPFIA4 PPM1J PPP2R1A PPP2R5D PPP3CA PRKACA PRKAR1B PRR16 PRR5 PRSS22 PRTG PRUNE2 PSMA8 PSME4 PTER PTGES3 PTK7 PTMA PTMS PTOV1 PTP4A3 PTPN9 PTPRJ PXDC1 QTRT1 RAB27B RAB3C RAB6B RAD54L RAMAC RAP1GAP RAPGEF5 RAPGEFL1 RARA RASGRP3 RBM28 RBP4 RECK REEP4 REM1 RESF1 RGMA RGS20 RHBDD1 RHBDD2 RHBDF2 RHOC RIC1 RIN2 RIT1 RNF138 RNF144B RNF20 RNF217 RNF223 RNPEPL1 RPGRIP1 RPH3AL RPL38 RRP36 RSRC2 RTEL1 RTN4 RTN4IP1 RTN4R RWDD4 RXFP4 RXRG SACK1G SACS SAMD1 SARDH SAXO1 SCAF4 SCD SCG3 SCGB3A2 SCNN1B SCO1 SDC2 SEMA6A SERINC3 SETX SFRP1 SGK1 SH2D6 SH3RF1 SHISA2 SHLD1 SHOX2 SIAH3 SIN3A SIRAL2 SIRPA SIX4 SLC12A5 SLC12A8 SLC28A3 SLC29A1 SLC29A4 SLC2A4RG SLC35G5 SLC38A8 SLC4A2 SLC5A10 SLC7A2 SLC7A8 SLFN12L SLN SMARCA4 SMC1B SMIM23 SNRPN SNUPN SOBP SOD1 SORD SOWAHC SP8 SPACA3 SPACA6 SPATA16 SPATA21 SPHK1 SPI1 SPIC SPINT4 SPMIP5 SPON1 SPP1 SPP2 SPTLC3 SRD5A1 SRF SRSF11 SS18 SSBP3 SSTR2 SSUH2 ST3GAL1 ST7 ST7L ST8SIA5 STAG3 STAM STAT3 STK32C STK39 STMN3 STOM STPG3 STX18 SUB1 SUCO SUDS3 SUN5 SUSD5 SVEP1 SYCE3 SYK SYNE3 SYT11 SYT14 SYT9 SZRD1 TADA2B TAX1BP1 TBC1D1 TBC1D12 TBC1D14 TBC1D17 TBC1D2 TBCCD1 TCEA1 TCF7L1 TCL1B TCTN2 TEAD1 TEFM TEP1 TGFBR3 TGM3 THAP2 THUMPD2 TIAM2 TICRR TIMP3 TLR6 TM4SF18 TMCC2 TMED1 TMEM131L TMEM158 TMEM185B TMEM192 TMEM220 TMEM63A TMEM95 TMOD1 TMOD2 TMOD3 TMPO TMPRSS13 TNFRSF19 TNFRSF6B TNIP3 TNKS TNRC18 TNRC6C TOP2A TOR1A TOR1B TOX TP53AIP1 TPD52L1 TRABD2A TRAFD1 TRAP1 TRAPPC11 TRIM32 TRIM4 TRIM49B TRIM64C TRIM71 TRMT1 TSPOAP1 TSPYL6 TTC23L TTC27 TTC5 TTPAL TUB TUBB3 TUBD1 TXNRD2 UBE2D4 UBE2O UBE2U UBE3C UBL3 UMODL1 UQCRH URGCP URGCP-MRPS24 USP10 USP44 USP6NL VAT1L VEPH1 VRTN VSIG2 VSTM1 VSX2 VTI1A WDR20 WDR25 WDR27 WDR93 WFDC1 WFDC10B WFDC13 WFDC3 WIPF2 WLS WNT3 WNT5A WNT9B WSCD1 XPO5 YARS2 YJEFN3 YWHAQ ZBTB46 ZCWPW2 ZDHHC19 ZDHHC2 ZFAT ZFC3H1 ZFP91 ZFPM1 ZGPAT ZMYND12 ZNF143 ZNF160 ZNF214 ZNF280D ZNF285 ZNF335 ZNF354A ZNF431 ZNF474 ZNF527 ZNF558 ZNF569 ZNF570 ZNF608 ZNF609 ZNF628 ZNF714 ZNF724 ZNF736 ZNF783 ZNF793 ZNF875 ZNF91 ZNF99 ZNRF1 ZSCAN32 ZSWIM3 ZSWIM6 ZZEF1
Column: 41380_2022_1909_MOESM11_ESM.xlsx-top5__prioritized_genes-Unnamed_7

Genes (1988): AAK1 ABCA1 ABCA2 ABCC8 ABCC9 ABCD1 ABCG4 ABHD10 ABHD14A ABHD4 ABI2 ABO ABR ACAN ACBD3 ACE ACHE ACKR1 ACKR5 ACP6 ACRV1 ACSL6 ACSM5 ACSS3 ACTA2 ACTG2 ACTL6B ACTN1 ACTN2 ACVR1 ACVR1B ACVR2A ADAM11 ADAM12 ADAM15 ADAM19 ADAM22 ADAM23 ADAM9 ADAMTS1 ADAMTS2 ADAMTS5 ADAMTS7 ADAMTSL2 ADAMTSL3 ADAMTSL4 ADAP1 ADARB1 ADCY1 ADCY2 ADCY3 ADCY9 ADCYAP1 ADCYAP1R1 ADD3 ADGRA2 ADGRB1 ADGRF5 ADGRG1 ADGRL1 ADGRL3 ADK ADM ADORA1 ADORA2B ADRA1A ADRA1D ADRA2C ADRB1 ADRB3 ADRM1 ADSL AEBP1 AFF2 AFF3 AGAP1 AGFG2 AGO2 AGPAT1 AGPAT2 AGRN AGTR1 AHNAK2 AIMP2 AJAP1 AKAP12 AKAP6 AKT2 AKT3 ALDH4A1 ALDH7A1 ALDOB ALDOC ALPG ALPI ALS2CL AMBP AMHR2 AMIGO2 AMOTL2 ANAPC5 ANGPT1 ANGPTL2 ANK1 ANK2 ANTXR1 ANXA4 ANXA5 AP2A2 AP3B2 AP3S2 APBA1 APBA2 APBB2 APC2 APLP1 APLP2 APOC4 APOE APOL5 AQP1 AQP5 AQP6 AR ARAP1 ARF4 ARHGAP1 ARHGAP29 ARHGAP35 ARHGAP5 ARHGDIA ARHGEF10 ARHGEF11 ARHGEF12 ARHGEF15 ARHGEF16 ARHGEF17 ARHGEF4 ARHGEF40 ARID4B ARIH1 ARL4C ARPC1B ARPP19 ART1 ARTN ARVCF ASAP2 ASAP3 ASCL1 ASIC1 ASIC2 ASPH ASS1 ASXL1 ATAT1 ATF3 ATIC ATN1 ATOSB ATP1A2 ATP2A1 ATP2B1 ATP2B2 ATP2B3 ATP5MC1 ATP6AP2 ATP6V0C ATP7A ATRNL1 ATRX ATXN1 AURKC AVPI1 AVPR1A AVPR2 AXL AZIN1 B4GALT2 BABAM2 BACE2 BACH1 BAIAP2 BAIAP3 BBLN BCAM BCAN BCAS1 BCAT1 BCL11A BCL2 BCL3 BGN BHLHE40 BIN1 BIRC7 BMP1 BMP2 BMP4 BMP6 BMP7 BMPR1A BMPR2 BNC2 BNIP3L BOP1 BRD3 BRD4 BRF1 BRSK2 BSN BTG1 BTRC BZW1 C1QL1 C1QTNF1 C1R C1S C2 CA1 CA12 CA9 CABIN1 CACFD1 CACNA1A CACNA1B CACNA1D CACNA1E CACNA1F CACNA1G CACNA1H CACNA1I CACNB1 CACNB2 CACNB3 CACNG3 CACNG4 CACTIN CADM1 CADM3 CADM4 CALB2 CALCA CALD1 CALML3 CAMK2A CAMK2B CAMK2N1 CAMKV CAMSAP2 CAP2 CAPN3 CAPN5 CAPN6 CAPZB CARD10 CASK CASKIN2 CASP10 CASP2 CAV1 CAV2 CAVIN1 CCDC40 CCDC51 CCDC9 CCDC92 CCKBR CCN1 CCN2 CCN4 CCND1 CCND2 CD151 CD164 CD22 CD24 CD248 CD34 CD44 CD58 CD59 CD6 CD80 CD81 CD84 CDC25A CDC42EP4 CDH1 CDH11 CDH15 CDH2 CDH4 CDH6 CDH8 CDHR5 CDK16 CDK4 CDKL5 CDKN1C CDS1 CDSN CEACAM1 CEACAM3 CEACAM5 CEACAM7 CEBPB CELA3A CELF3 CELSR2 CELSR3 CEMIP CERS1 CES2 CFAP410 CGGBP1 CHAD CHMP2B CHPF CHRD CHRNA2 CHRNA3 CHRNA4 CHRNB3 CHRND CHST1 CHST3 CHST4 CHST6 CIC CILP CKAP4 CLCNKB CLDN18 CLDN9 CLIC4 CLIP1 CLIP3 CLPTM1 CLU CNGB1 CNN3 CNNM2 CNR1 CNR2 CNTFR CNTN1 CNTN2 CNTNAP2 COL11A1 COL11A2 COL13A1 COL14A1 COL15A1 COL16A1 COL18A1 COL1A1 COL1A2 COL2A1 COL3A1 COL4A1 COL4A2 COL4A3 COL4A5 COL4A6 COL5A1 COL5A2 COL6A1 COL6A2 COL6A3 COL7A1 COL8A1 COL8A2 COPS6 COPZ2 CORO1B CP CPA2 CPD CPE CPEB1 CPEB4 CPN1 CPNE6 CPNE7 CPQ CPSF3 CR1 CRABP2 CRACDL CRAT CREB3L1 CREBBP CRHR1 CRHR2 CRIM1 CRIP2 CRISPLD2 CRX CRY1 CRYBA2 CRYBB1 CRYBB3 CRYL1 CSF1 CSH1 CSHL1 CSNK1D CSNK1E CSPG4 CSPG5 CSRP2 CTAG1A CTBP2 CTDSP1 CTDSP2 CTDSPL CTNND1 CTNND2 CTRB2 CTSB CTSD CTSL CUEDC2 CUL7 CX3CL1 CXADR CXCL12 CYB561 CYFIP1 CYFIP2 CYP17A1 CYP1B1 CYP26B1 CYP2A6 CYP2A7 CYP2C9 CYP2D6 CYP2E1 CYP4A11 DAAM2 DAB2 DACT1 DAG1 DAO DAPK2 DBN1 DCBLD2 DCHS1 DCLK1 DCN DCT DCX DDR1 DDR2 DDX11 DDX39A DDX3X DENND3 DEPP1 DET1 DGKQ DHRS3 DICER1 DIO2 DIP2C DKK3 DLC1 DLG3 DLG4 DLG5 DLGAP2 DLGAP4 DLX4 DMD DMP1 DMPK DMWD DNAH2 DNAJB5 DNAJB6 DNAJB9 DNAJC4 DNASE1 DNM1 DOCK1 DOCK6 DOCK9 DOK4 DOK5 DPF1 DPF3 DPH5 DPP6 DPT DPYSL2 DPYSL3 DPYSL4 DRD1 DRD2 DRD5 DSC2 DSC3 DSCAM DSP DST DTNA DTNB DTX3 DUSP1 DUSP4 DUSP5 DUSP6 DUSP9 DVL1 DVL3 DZIP1 E2F4 E2F5 ECE1 ECE2 ECEL1 ECHS1 ECM1 ECM2 EDA EDDM3A EDIL3 EDN1 EDNRA EEF1A2 EEF1G EEIG1 EFCC1 EFEMP1 EFEMP2 EFHD1 EFNA1 EFNA2 EFNB2 EFNB3 EFR3B EFS EGFL7 EGFR EGR1 EGR4 EHD2 EIF1AX EIF2B2 EIF5 ELAVL3 ELF2 ELF3 ELK1 ELK3 ELL2 ELN ELOC EMILIN1 EML3 EMP1 EMX1 ENAH ENC1 ENDOD1 ENG ENGASE ENO3 ENPP2 ENTPD2 ENTREP1 EP300 EPAS1 EPB41L4B EPHA1 EPHA2 EPHA3 EPHB1 EPHB2 EPHB3 EPHB4 EPOR EPPK1 EPRS1 EPS15 EPS8 EPS8L1 ERBB2 ERBB3 ERBB4 ERC1 ERICH1 ESR1 ESR2 ESRRA ESRRG ETNK2 ETS2 ETV1 ETV5 EVX1 EXPH5 EXT1 EXTL3 F2RL1 F3 F7 FABP7 FAIM2 FAM107A FAM114A1 FAM3A FAM89B FAP FARP1 FAXDC2 FBLN1 FBLN2 FBLN5 FBN1 FBN2 FBXL12 FBXL7 FBXO2 FBXW10B FCMR FERMT2 FEZ1 FGD1 FGF1 FGF18 FGF2 FGF3 FGF5 FGFR1 FGFR2 FGFR3 FGFR4 FHL1 FHL2 FKBP8 FLI1 FLNA FLNB FLNC FLOT2 FLRT2 FLT1 FMO2 FMO4 FMOD FMR1 FN1 FNDC3B FNTA FOLH1 FOSL1 FOSL2 FOXA2 FOXC1 FOXD1 FOXE1 FOXF1 FOXF2 FOXL1 FOXN1 FOXO1 FRAS1 FRMD4A FRZB FSCN1 FST FSTL1 FSTL3 FSTL4 FURIN FUT6 FUT9 FXYD2 FXYD3 FZD1 FZD4 FZD6 FZD7 FZR1 G3BP2 GABBR1 GABBR2 GABRD GABRE GAD1 GAD2 GADD45A GADD45B GAL GAL3ST1 GAP43 GARRE1 GAS1 GAS6 GAS7 GAST GATA2 GATA4 GATA6 GATD3 GEM GFAP GFPT2 GFRA3 GFRA4 GGPS1 GGT1 GGT5 GH1 GHRHR GIT1 GJA1 GJA3 GJB1 GJB3 GJB4 GJC2 GLI3 GLP1R GLRB GLS GLT8D2 GLYAT GNA11 GNAO1 GNAQ GNAT1 GNB2 GNG4 GNRH2 GP2 GPAA1 GPC1 GPC4 GPD1 GPD2 GPLD1 GPM6B GPNMB GPR12 GPR132 GPR135 GPR137 GPR153 GPR161 GPR27 GPR50 GPRC5A GPRC5B GPRC5C GRB10 GRIK1 GRIK3 GRIK5 GRIN1 GRIN2A GRIN2B GRIN2C GRIN2D GRK2 GRK5 GRK6 GRM7 GRN GRPR GRSF1 GSK3A GSTA1 GSTA4 GSTM5 GUCY1B1 GULP1 HAND1 HAP1 HAS2 HBA1 HBEGF HCRT HDAC5 HDAC6 HECW1 HEG1 HEPH HES1 HEY1 HEYL HFE HGF HGFAC HGH1 HGS HIC1 HIC2 HIF1A HIF3A HIPK2 HIVEP2 HLA-A HLA-C HLA-DOA HMGA1 HMGA2 HMX1 HNF1A HNF1B HNF4A HOMER3 HOXA6 HOXB13 HOXB5 HOXB6 HOXC11 HOXD10 HOXD12 HOXD13 HOXD4 HOXD9 HPCAL1 HPCAL4 HPS1 HR HRG HRH1 HRH3 HRK HS3ST2 HSF4 HSPA12A HSPA13 HSPB2 HSPB6 HSPG2 HTR2A HTR2C HTR3A HTR4 HTR6 HTR7 HTRA1 HYAL2 ICA1 ICAM1 ICOSLG ID1 ID3 ID4 IDS IDUA IER2 IER3 IFITM2 IFT43 IGF1 IGF1R IGF2 IGFALS IGFBP3 IGFBP4 IGFBP5 IGFBP6 IGFBP7 IGL IGSF3 IHH IKBKG IKZF1 IL13RA1 IL17RC IL1R1 IL3 IL5RA IL6 IL6ST INA INF2 INHA INPP5A INPPL1 INS INSR IPO13 IRF1 IRS4 ISLR ISYNA1 ITGA2 ITGA3 ITGA5 ITGA6 ITGA7 ITGB3 ITGB4 ITGB5 ITGB8 ITIH5 ITM2B ITPK1 ITPKC ITPRID2 ITSN1 IVD IVL JAG1 JAG2 JAK3 JAM3 JCAD JMJD1C JRK JUN JUNB JUP KALRN KANK1 KAT5 KAT6B KAZN KBTBD2 KCNA1 KCNAB2 KCNB2 KCNC3 KCNC4 KCND3 KCNG1 KCNH2 KCNJ10 KCNJ12 KCNJ4 KCNJ5 KCNJ8 KCNK1 KCNMA1 KCNMB1 KCNMB4 KCNN3 KCNQ1 KCNQ2 KCNQ3 KCTD12 KCTD15 KCTD17 KDELR1 KDELR3 KDM5B KDM6B KHDRBS3 KHSRP KIAA1549L KIF3C KIF5A KLC1 KLF10 KLF12 KLF4 KLF5 KLF6 KLF7 KLF9 KLHL22 KLHL35 KLK1 KLK10 KLK13 KLK14 KLK2 KMT2A KMT2D KRT17 KRT38 KRT76 KSR1 L1CAM L3MBTL1 LAMA2 LAMA4 LAMA5 LAMB1 LAMB2 LAMB3 LAMC1 LAMP2 LARGE1 LBP LBX1 LCAT LCK LDB2 LDB3 LDLRAD4 LEF1 LEPR LGALS1 LGALS3BP LGI2 LHFPL2 LHFPL6 LHX1 LHX2 LHX3 LIF LIMCH1 LIMK1 LIMS2 LITAF LMCD1 LMNA LMOD1 LMX1B LOX LOXL1 LOXL2 LPAR1 LPL LPP LRCH4 LRP1 LRP12 LRP3 LRP6 LRP8 LRRC15 LRRC17 LRRN2 LTBP1 LTBP2 LTBP3 LTBP4 LTK LUM LYPLA1 LZTS1 MADCAM1 MAF MAFF MAFG MAG MAGEA10 MAGI1 MAGI2 MAN1C1 MAP1A MAP1B MAP1LC3B MAP2 MAP2K2 MAP2K3 MAP2K6 MAP2K7 MAP3K10 MAP3K11 MAP3K8 MAP3K9 MAP4 MAP4K4 MAP7 MAPK10 MAPK11 MAPK6 MAPK8 MAPK8IP1 MAPK8IP2 MAPK8IP3 MAPRE3 MAPT MARCHF7 MARCKS MARK4 MASP2 MAST4 MAT1A MATN2 MAZ MBOAT2 MBP MC2R MCAM MCF2L MCL1 MDM2 MECOM MEF2D MEIS1 MET MEX3D MFAP2 MFAP4 MFAP5 MGP MICAL2 MICALL1 MID1 MINK1 MKI67 MLH1 MMP11 MMP14 MMP16 MMP2 MMRN2 MOB4 MORC3 MORN1 MOXD1 MPDZ MPO MPP2 MPP3 MPZL1 MPZL2 MRC2 MRPL24 MRPL3 MRPL49 MRPS23 MRPS31 MSI1 MSX1 MTA1 MTARC2 MTDH MTHFR MTUS1 MUC1 MUC3A MUC4 MUC5AC MUC8 MUSK MVK MXD4 MXRA5 MXRA8 MYB MYCN MYH10 MYH11 MYH14 MYL4 MYL9 MYLK MYO10 MYO15B MYO1B MYO1C MYO7A MYO9B MYOD1 MYOF NAB1 NACAD NAMPT NAV2 NAV3 NBEA NBL1 NCAM1 NCDN NCK1 NCKIPSD NCOA1 NCOA3 NCR2 NDRG1 NDRG2 NDST1 NEBL NECAB3 NECTIN1 NECTIN2 NECTIN3 NEDD4L NEFL NELL1 NEMP1 NENF NEURL1 NEUROD2 NEXN NF1 NFASC NFATC1 NFATC4 NFE2L2 NFIB NFIC NFIL3 NFIX NFKB2 NGFR NHLH2 NID1 NID2 NKX3-1 NNMT NOCT NOL3 NOS1 NOS1AP NOTCH1 NOTCH2 NOTCH3 NOVA1 NOVA2 NPAS1 NPAS2 NPAS3 NPC2 NPR1 NPR2 NPRL3 NPTN NPTX1 NPTXR NPY2R NPY5R NR2F1 NR2F2 NR3C1 NR4A2 NR4A3 NR6A1 NRCAM NREP NRG1 NRIP1 NRL NRP1 NRP2 NRXN1 NRXN2 NRXN3 NSG1 NTN1 NTNG1 NTPCR NTRK2 NTRK3 NTSR2 NUAK1 NUCB1 NUP153 NUP210 NUP37 OBP2A OBSL1 ODF1 OGFR OLFM1 OLFML2A OLFML2B OLFML3 OLIG2 OMG OPCML OPRL1 OPRM1 OR1F1 OSBP2 OSMR OVOL2 P2RX6 P2RY4 P4HA2 PACS2 PAEP PAFAH1B1 PAK4 PALLD PALM PAM PAPOLA PAPPA PAPPA2 PAPSS2 PARN PARP2 PARVA PASK PAX2 PAX3 PAX7 PAX8 PBX1 PBX3 PCBP4 PCDH1 PCDH11X PCDH11Y PCDH7 PCDH9 PCDHA2 PCDHGC3 PCGF2 PCNX2 PCOLCE PCSK6 PDE10A PDE4A PDE4C PDE4D PDE6G PDE8B PDGFA PDGFB PDGFC PDGFRA PDGFRB PDGFRL PDIA2 PDLIM1 PDLIM3 PDLIM4 PDLIM5 PDLIM7 PDPK1 PDPN PDX1 PDZD4 PEG10 PEG3 PER1 PERP PFKL PFKM PFKP PFN2 PGAM2 PGC PGF PGLYRP4 PGPEP1 PHF7 PHLDA1 PHLDA3 PHLDB1 PHLDB2 PI15 PICALM PIGQ PIK3R2 PIK3R5 PINK1 PITX3 PJA2 PKD1 PKD2 PKLR PKNOX2 PKP1 PKP2 PKP3 PKP4 PLA2G2D PLA2G5 PLA2G6 PLAAT2 PLAT PLAU PLAUR PLCB1 PLCG1 PLD2 PLEC PLEKHA4 PLEKHG3 PLK2 PLOD1 PLOD2 PLOD3 PLP1 PLPP2 PLPP3 PLPPR2 PLS3 PLSCR3 PLXDC1 PLXNA1 PLXNA2 PLXNA3 PLXNB1 PLXND1 PML PMP22 PNMA2 PNPLA6 PODXL POFUT2 POGZ POLR2G POLR2H POM121L2 POSTN POU2F2 POU3F1 POU4F1 POU6F2 PPARA PPIC PPIE PPP1R12A PPP1R13L PPP1R14D PPP1R15A PPP2R5B PPP2R5C PPP2R5D PPT2 PRB4 PRDM5 PRDM8 PRELP PRKACA PRKACB PRKAG1 PRKAG2 PRKCA PRKCE PRKCG PRKCSH PRKCZ PRKD1 PRKD2 PRKN PRLR PRM2 PRMT2IP PRNP PRODH2 PRPSAP1 PRRX1 PRRX2 PRSS23 PSD3 PSG1 PSG3 PSG4 PSG6 PSG9 PTCH1 PTCRA PTGER1 PTGER3 PTGES PTGIS PTGS2 PTH1R PTK2 PTK7 PTMS PTN PTP4A1 PTP4A2 PTP4A3 PTPA PTPN1 PTPN14 PTPN21 PTPRD PTPRF PTPRN2 PTPRT PTPRU PUM2 PVR PXDC1 PXDN PXN PYY QKI QSOX1 RAB11FIP5 RAB1A RAB21 RAB22A RAB26 RAB31 RAB40B RAB40C RAB5A RAB6A RABEP2 RAD51C RAI14 RAN RANBP2 RAP1GAP RAPGEF2 RAPGEF5 RARB RARG RARRES2 RASGRF1 RASL11B RASSF5 RASSF7 RAX RB1CC1 RBFOX2 RBM12B RBM39 RBMS1 RBMS3 RBP1 RBPMS RCN3 REEP1 RELA RET REV3L RFNG RFPL3 RFX1 RGL1 RGS11 RGS4 RGS5 RGS6 RHAG RHBDF1 RHD RHO RHOB RHOBTB3 RHOD RHOQ RIMS2 RIN1 RIPOR1 RND3 RNF11 RNF123 RNF138 RNF144A ROCK1 ROR1 ROS1 RPL7L1 RPS6KA2 RRAD RRBP1 RREB1 RS1 RSL24D1 RTEL1 RTN2 RUNDC3A RUNX1 RUNX1T1 RUNX2 RWDD2B RXRA RYBP S100A10 S100A13 S100A14 S100B SALL1 SALL2 SAMD4A SARDH SASH1 SAT1 SATB2 SBF1 SBNO2 SCAMP2 SCAPER SCARB2 SCHIP1 SCN10A SCN8A SCNN1A SCNN1G SCP2 SCRG1 SCTR SDC1 SDC2 SDC4 SDCBP SEC23A SEC24A SEC31A SELENBP1 SEMA3A SEMA3B SEMA3C SEMA3F SEMA4C SEMA4F SEMA4G SEMA5A SEMA6C SEMA6D SEMA7A SEPTIN10 SEPTIN11 SEPTIN4 SEPTIN5 SEPTIN6 SERINC1 SERPINA4 SERPINB13 SERPINC1 SERPINE1 SERPINE2 SERPING1 SERPINH1 SERTAD2 SEZ6L SEZ6L2 SFN SFRP1 SFRP4 SFTPB SFTPC SGCA SGCD SGCE SGSM2 SH2B1 SH3BP2 SH3KBP1 SHANK2 SHB SHC2 SHISAL1 SHOC2 SHOX SHROOM2 SIGLEC6 SIGLEC7 SIM2 SIPA1L2 SIRPA SIRT1 SIRT2 SIRT3 SIX5 SIX6 SKI SKIL SLC11A1 SLC12A3 SLC12A4 SLC16A2 SLC16A3 SLC17A7 SLC1A1 SLC1A2 SLC1A6 SLC1A7 SLC22A14 SLC22A7 SLC22A8 SLC24A3 SLC25A32 SLC2A1 SLC2A3 SLC2A9 SLC30A3 SLC34A1 SLC35A2 SLC38A2 SLC4A3 SLC4A4 SLC5A5 SLC6A13 SLC6A15 SLC6A2 SLC6A7 SLC6A8 SLC7A11 SLC7A4 SLC7A5 SLC7A6 SLC8A2 SLC9A2 SLC9A3 SLCO2B1 SLIT1 SLIT2 SLIT3 SMAD2 SMAD3 SMAD6 SMARCA1 SMARCA2 SMCP SMOX SMTN SMURF2 SNAI2 SNAP25 SNCAIP SNED1 SNN SNTA1 SNU13 SNX27 SOBP SOCS3 SOCS5 SOD3 SORBS2 SORBS3 SORT1 SOX1 SOX10 SOX11 SOX13 SOX15 SOX2 SOX4 SOX9 SP100 SPAG9 SPAM1 SPARC SPDEF SPEG SPHK1 SPON1 SPRED2 SPRY1 SPRY2 SPRY4 SPSB1 SPSB3 SPTAN1 SPTB SPTBN1 SQSTM1 SRC SRCAP SRGAP3 SRPK2 SRPX SRPX2 SRR SSH1 SSH3 SSPN SSTR2 SSTR3 ST8SIA2 STAB1 STAT3 STAT6 STC1 STC2 STK11 STK17A STK24 STOML2 STRA6 STXBP6 SULF1 SULT2B1 SULT4A1 SUN1 SUSD4 SUSD6 SVEP1 SVIL SYDE1 SYN2 SYNCRIP SYNGR1 SYNJ2 SYNM SYNPO SYT1 SYT12 SYT13 SYT5 TACC1 TACC2 TACR1 TACSTD2 TAF4 TAF6L TAGLN TAL1 TAOK2 TAX1BP3 TBC1D9B TBX1 TBX10 TBX2 TBX3 TBX5 TBX6 TBXA2R TCF12 TCF3 TCF4 TCF7L1 TCN2 TEAD1 TEAD4 TEF TEX28 TF TFAP2A TFAP2C TFCP2 TFDP2 TFE3 TFEB TFPI TGFA TGFB1 TGFB1I1 TGFB2 TGFB3 TGFBI TGFBR1 TGIF1 TGIF2 TGM2 THBS1 THBS2 THBS4 THNSL2 THRA THRB THY1 THYN1 TIAM1 TIMMDC1 TIMP1 TIMP2 TIMP3 TJP1 TLCD3A TLE1 TLE2 TLK2 TLX2 TM4SF1 TMCC1 TMCC2 TMEM151B TMEM158 TMEM45A TMEM47 TMEM63A TMEM74B TMEM92 TNC TNFAIP1 TNFAIP3 TNFAIP6 TNFRSF11B TNFRSF12A TNK1 TNK2 TNNT3 TNR TNS1 TNS2 TNXB TP53INP1 TP53TG5 TP63 TP73 TPBG TPD52 TPD52L1 TPI1 TPM1 TPM2 TPM4 TPSAB1 TPSB2 TRA TRA2B TRAF4 TRAM2 TRIB2 TRIB3 TRIL TRIM10 TRIM2 TRIM29 TRIM3 TRIM31 TRIO TRIP10 TRIP6 TRO TRPM3 TSC22D1 TSC22D2 TSEN15 TSKS TSPAN4 TSPAN5 TSPAN9 TSPY1 TTC3 TTLL12 TTLL5 TUB UBA2 UBAP1 UBE2D3 UBE2G1 UBE2I UBN1 UBR5 UGCG ULK2 UNC5C USF2 USH1C USO1 UST VAMP2 VARS1 VASP VAT1 VCAM1 VCAN VCL VDR VEGFA VEGFC VEZF1 VGF VIL1 VIM VIPAS39 VIPR2 VLDLR VSNL1 VSTM4 WAPL WASF3 WDFY3 WDTC1 WFDC2 WFS1 WNK1 WNT11 WNT2 WNT6 WSB1 WWC1 WWC2 WWP1 WWTR1 XDH YPEL5 YTHDF3 YY1 ZBTB16 ZBTB47 ZBTB7A ZBTB7B ZC3H7B ZCCHC24 ZEB1 ZER1 ZFAND3 ZFAND5 ZFP36 ZFP36L2 ZIC1 ZMIZ1 ZMYM2 ZMYM4 ZMYND11 ZMYND8 ZNF132 ZNF335 ZNF467 ZNF507 ZYX
Column: 41380_2022_1909_MOESM12_ESM.xlsx-top500_top2000_network_genes-Unnamed_1

Genes (35): ADAMTS14 ADAMTS4 BGN CHRD COL15A1 COL16A1 COL6A3 CPNE5 DLC1 DSP EFNA1 FLNC FOXO6 HEY1 HOXD9 IAH1 IGFBP3 IL17RC KLF10 LEF1 LMX1B MBP MMP14 MXRA5 OLFML2B POU3F1 PRKD1 PTP4A3 RWDD2B SLC2A1 TBX1 THNSL2 TPM2 ZIC1 ZNF132
Column: 41380_2022_1909_MOESM19_ESM.xlsx-post-hoc_comparison-Unnamed_1

Paper: PMC11078741 (part 4 of 4)
